Paper: PMC10251551 (part 1 of 2)
Gene lists read by software from the paper's tables and supplementary files (Rummagene). Names were converted to human gene symbols, whatever the organism studied; row order is not kept.

Column: 12885_2023_11010_MOESM6_ESM.pdf-0-Mapped_IDs
Caption: enrichment, 0.0273 FDR or absence (3.04-fold enrichment, 0.195 FDR) of gemcitabine treatment (Supplementary Table **S4**)  Additional file 6: Table S4.txt
Genes (25): SEMA3A, TGFBR3, SPRY1, CUL7, HNRNPAB, GBX2, FGFR1, EXT1, STAT1, TCOF1, SEMA3C, NOG, EDN1, S100A4, WWTR1, CITED2, SACK1D, SFRP1, SLC39A10, SOX8, EOMES, TGFB1, NOTCH1, ADAM15, SOX9

Column: 12885_2023_11010_MOESM9_ESM.pdf-0-CLCF1; 12885_2023_11010_MOESM9_ESM.pdf-0-CLCF1_1
Caption: expression of that gene alone was significantly correlated with patient overall survival (Supplementary Table **S7**)  Additional file 9: Table S7.txt
Genes (20): CMTM7, DDIT4, RALB, TGM2, CAV2, CEBPB, BMAL2, CD44, BHLHE40, APOL1, PLAUR, NT5E, UBASH3B, TM4SF1, SDC4, ITGB4, PLAU, RAP2B, RHOF, GJB3

Column: 12885_2023_11010_MOESM5_ESM.pdf-0-BMI1
Caption: resistance by overlapping the 1198 DEG with 114 known gemcitabine resistance genes (Supplementary Table **S3**)  Additional file 5: Table S3.txt
Genes (38): GNAQ, ANO1, RRM1, UNC13B, INSIG2, TOR1A, MTSS1, SOCS5, CACNA1D, ATP11C, INPP4B, RALBP1, MAP3K7, CCDC148, PPP3CB, STAT5A, TRAF6, BNIP3, RRM2, JADE3, NET1, KAT6A, MADD, TSC1, VIPR1, VGLL1, AP1M2, SH3RF2, PARP1, SCEL, PGCKA1, ITGA9, POLD3, SLC29A1, PIK3C3, SMAD2, SAFB, LTBP1

Column: 12885_2023_11010_MOESM5_ESM.pdf-0-ENSG00000168283
Caption: resistance by overlapping the 1198 DEG with 114 known gemcitabine resistance genes (Supplementary Table **S3**)  Additional file 5: Table S3.txt
Genes (40): STAT5A, SAFB, LTBP1, INSIG2, ATP11C, VIPR1, PPP3CB, SH3RF2, SLC29A1, SOCS5, TRAF6, VGLL1, RRM1, RRM2, AP1M2, UNC13B, CACNA1D, NET1, PIK3C3, SMAD2, INPP4B, BNIP3, JADE3, TOR1A, CCDC148, ITGA9, MAP3K7, TSC1, PGCKA1, RALBP1, SCEL, ANO1, GNAQ, PARP1, MTSS1, PTK2, DCK, POLD3, KAT6A, MADD

Column: 12885_2023_11010_MOESM5_ESM.pdf-1-SKIP
Caption: resistance by overlapping the 1198 DEG with 114 known gemcitabine resistance genes (Supplementary Table **S3**)  Additional file 5: Table S3.txt
Genes (39): ZEB1, SLC25A51, ZC3H11A, SEC23B, OGA, SLC9A3, OGT, HIF1A, PPP1R15A, C5, MAPK1, NLK, ALDH1A1, INPP5E, SEMA5A, APC, DLL1, HECA, AKT1, SAC3D1, NFKBIB, CD24, RPS21, MAP3K10, PCSK7, AXIN2, AXIN1, NFAM1, ELN, LAMP2, WNT5A, HAGH, UAP1, LTV1, ABCG2, SHH, WAPL, LRP3, GSK3A

Column: 12885_2023_11010_MOESM5_ESM.pdf-1-ENSG00000100603
Caption: resistance by overlapping the 1198 DEG with 114 known gemcitabine resistance genes (Supplementary Table **S3**)  Additional file 5: Table S3.txt
Genes (41): OGA, LAMP2, HIF1A, ZC3H11A, NLK, PPP1R15A, APC, ZEB1, PCSK7, SLC25A51, MAPK1, SAC3D1, ELN, PIK3CB, GSK3A, SEC23B, AKT1, C5, MAP3K10, RPS21, DLL1, HECA, NFAM1, WAPL, SHH, ALDH1A1, INPP5E, WNT5A, AXIN2, HAGH, UAP1, NFKBIB, DVL1, CD24, SLC9A3, LRP3, LTV1, AXIN1, SEMA5A, ABCG2, OGT

Column: 12885_2023_11010_MOESM5_ESM.pdf-2-WNT2; 12885_2023_11010_MOESM5_ESM.pdf-2-ENSG00000105989
Caption: resistance by overlapping the 1198 DEG with 114 known gemcitabine resistance genes (Supplementary Table **S3**)  Additional file 5: Table S3.txt
Genes (26): FZD5, SNAI3, JAG2, DLL4, IHH, FZD4, NOTCH4, MET, CD44, GLI2, PDGFRA, FZD6, PTCH1, PTCH2, GLI1, SNAI1, FZD8, NOTCH2, NOTCH3, DLL3, NOTCH1, SMO, GLI3, SNAI2, CTNNB1, WNT1

Column: 12885_2023_11010_MOESM4_ESM.pdf-0-ENSG00000125398; 12885_2023_11010_MOESM4_ESM.pdf-0-SOX9
Caption: (OE) ANGPTL4 cells with the knockdown (KD) ANGPTL4 cells (Supplementary Fig. S1C, Supplementary Table **S2**)  Additional file 4: Table S2.txt
Genes (39): SAMD9, ARHGAP29, RAB27B, SLK, ISG15, SESN2, PMAIP1, CALB2, HSP90AA1, HMGB1, MACF1, CLDN1, PCDH1, CD44, SGK1, PRDX6, OASL, JUN, ARHGAP5, IFIT2, BIRC3, IFIT3, DUSP6, CXCL5, ABCA10, WARS1, NT5E, SPATS2L, CDK6, EGFR, SEMA3C, DLG1, PTX3, NR2F1, GADD45A, UACA, HKDC1, RCAN1, HERC5

Column: 12885_2023_11010_MOESM4_ESM.pdf-1-ENSG00000117724; 12885_2023_11010_MOESM4_ESM.pdf-1-CENPF
Caption: (OE) ANGPTL4 cells with the knockdown (KD) ANGPTL4 cells (Supplementary Fig. S1C, Supplementary Table **S2**)  Additional file 4: Table S2.txt
Genes (41): SEMA3A, HMMR, SMC4, ANKRD11, KLF6, AFAP1, SFRP1, CXCL1, CTSD, IFITM3, DNAJB6, PTPN12, RIGI, RASSF8, ZDHHC14, PSG9, CARS1, FSCN1, EHD1, PARP14, CSF3, IFIH1, ANGPTL4, HOXB9, CCNB1, AHNAK, CLIP1, RASAL2, PDZK1IP1, UBE2H, AARS1, TCOF1, NFE2L3, DHCR24, SLFN5, ANXA1, F2R, AK5, PSD3, KTN1, ITGB4

Column: 12885_2023_11010_MOESM4_ESM.pdf-2-ENSG00000123240; 12885_2023_11010_MOESM4_ESM.pdf-2-OPTN
Caption: (OE) ANGPTL4 cells with the knockdown (KD) ANGPTL4 cells (Supplementary Fig. S1C, Supplementary Table **S2**)  Additional file 4: Table S2.txt
Genes (42): PTTG1, DDX60, IFI6, PDLIM5, EBNA1BP2, STC1, KRT18, RAP2B, SAT1, OAS3, AXL, TGM2, PLAUR, ZC3HAV1, HSPH1, FBXO27, NIBAN1, H1-0, NPAS2, BIRC2, PPP1R14A, MRPS10, DPH6, ELK3, DOCK11, AREG, PYGB, DDX60L, GLTP, PHLDA2, TRIP12, HNRNPAB, CCDC68, RAB31, CAPRIN2, TM4SF1, ROBO4, DNTTIP1, MEIS2, DBI, NFKBIZ, PTGES3

Column: 12885_2023_11010_MOESM4_ESM.pdf-3-ENSG00000116285; 12885_2023_11010_MOESM4_ESM.pdf-3-ERRFI1
Caption: (OE) ANGPTL4 cells with the knockdown (KD) ANGPTL4 cells (Supplementary Fig. S1C, Supplementary Table **S2**)  Additional file 4: Table S2.txt
Genes (40): SPRY1, GSN, POMP, HBEGF, SLC7A5, IFIT1, HSPA8, TRIB3, DTX3L, TACC3, EHF, HOXB8, MAP2K2, DENND5B, TSPAN1, GATAD1, MSH6, FGF2, MCTP1, MYO10, SKP1, S100A4, CCL5, CHAC1, NUSAP1, CPT1A, HSPE1, RFC3, GARS1, GPAT3, HDAC9, CLTC, BACH1, H2AZ1, SERPINE1, HOXB5, CXCL2, RRM2, DIAPH3, PLAAT4

Column: 12885_2023_11010_MOESM4_ESM.pdf-4-ENSG00000165527; 12885_2023_11010_MOESM4_ESM.pdf-4-ARF6
Caption: (OE) ANGPTL4 cells with the knockdown (KD) ANGPTL4 cells (Supplementary Fig. S1C, Supplementary Table **S2**)  Additional file 4: Table S2.txt
Genes (40): FASN, PHLDB2, LBR, TUBB2B, CLCN5, PGAP1, B2M, TRIM25, CPAP, CEBPD, SDC4, DNAJA4, MITF, FOSL1, STK17A, CACYBP, HLA-E, LMNB1, ECE1, CKS2, AHR, SUMO3, DTL, TM4SF18, CMIP, XBP1, EEA1, ILF2, OAS2, AURKA, PARP1, SLC39A10, FGFR1, ASNS, UBE2T, MAP1LC3B, NRIP1, MCM4, LHX1, TRIB2

Column: 12885_2023_11010_MOESM4_ESM.pdf-5-ENSG00000074211; 12885_2023_11010_MOESM4_ESM.pdf-5-PPP2R2C
Caption: (OE) ANGPTL4 cells with the knockdown (KD) ANGPTL4 cells (Supplementary Fig. S1C, Supplementary Table **S2**)  Additional file 4: Table S2.txt
Genes (42): SERPINF1, FBXO17, DDR2, CARD16, GTF3A, ESYT2, HERPUD1, SCRN1, SMAD5, OAS1, INPP4B, EPS8, CDC42EP3, PRPS2, BBC3, PTPRZ1, RIOK3, EFNA5, KIF2C, SMOX, BIRC5, MED13L, NFKBIA, HELZ2, CCDC9B, CEP290, RALB, STING1, SP100, CHD7, KIF20A, CKAP2, WWTR1, GEMIN5, UBE2E3, CAPG, ATP5MC3, APOL6, ROBO3, CXCL8, RBCK1, FGD6

Column: 12885_2023_11010_MOESM4_ESM.pdf-6-ENSG00000198700
Caption: (OE) ANGPTL4 cells with the knockdown (KD) ANGPTL4 cells (Supplementary Fig. S1C, Supplementary Table **S2**)  Additional file 4: Table S2.txt
Genes (40): FADS1, ETS1, PRRG4, SAV1, OSBPL1A, ATP13A3, ESCO2, CLDN4, BST2, PDS5B, NUDT11, FOSB, CRIP2, VAMP8, PPP1R15A, MCM3, TRIP13, CDCA8, NDUFB2, CDC20, RNH1, TNFRSF9, RAB6A, NRIP3, ANKRD18B, CDC6, CITED2, MRPS27, HES4, RPL21, BARX2, OXTR, NDUFA2, BKGD, CHD2, CDCA2, ARHGEF12, ATL3, TYMS, DDIT3

Column: 12885_2023_11010_MOESM4_ESM.pdf-6-IPO9
Caption: (OE) ANGPTL4 cells with the knockdown (KD) ANGPTL4 cells (Supplementary Fig. S1C, Supplementary Table **S2**)  Additional file 4: Table S2.txt
Genes (41): MRPS27, CITED2, PPP1R15A, ESCO2, OSBPL1A, PDS5B, CRIP2, ARHGEF12, SAV1, NRIP3, RPL21, RAB6A, VAMP8, BST2, NDUFB2, ETS1, MCM3, CDC6, FADS1, TRIP13, CDC20, HES4, BKGD, NDUFA2, PRRG4, FOSB, ATP13A3, CHD2, RNH1, DDIT3, SOD2, BARX2, NUDT11, ANKRD18B, OXTR, CLDN4, CDCA8, ATL3, TNFRSF9, CDCA2, TYMS

Column: 12885_2023_11010_MOESM4_ESM.pdf-7-ENSG00000128272; 12885_2023_11010_MOESM4_ESM.pdf-7-ATF4
Caption: (OE) ANGPTL4 cells with the knockdown (KD) ANGPTL4 cells (Supplementary Fig. S1C, Supplementary Table **S2**)  Additional file 4: Table S2.txt
Genes (40): BCAT1, XRCC4, BRCA2, SLC43A2, VEZT, UPP1, RYR2, SWAP70, INSIG1, TMEM9, RELB, HIPK3, CCDC71L, IFI16, TCHP, GOLGA3, VEGFA, CXXC5, STAT1, DUSP5, DDIT4L, PHF21A, BUB1, TRIM56, SBDS, PRELID1, STAT3, SPC24, ISG20, PCLO, MIS18BP1, CEBPB, DLGAP5, SARS1, ZFP91, SH3TC2, ZNFX1, PCLAF, GRAMD1B, ZMAT1

Column: 12885_2023_11010_MOESM4_ESM.pdf-8-ENSG00000164463; 12885_2023_11010_MOESM4_ESM.pdf-8-CREBRF
Caption: (OE) ANGPTL4 cells with the knockdown (KD) ANGPTL4 cells (Supplementary Fig. S1C, Supplementary Table **S2**)  Additional file 4: Table S2.txt
Genes (41): TK2, PLEKHG5, DNMBP, SMARCA2, GDF15, SFR1, MVP, TARDBP, GTSE1, ATP1B1, MOK, PDE8A, TNRC18, RGS5, TNFSF4, HOXB7, PDLIM1, SMURF1, UBE2L6, TFRC, TPP1, NFE2L1, GTF2H3, BCL2L1, CMTM6, MAFF, SPC25, PRAG1, ZNF532, MYPN, ANP32A, WASHC4, P4HA2, C12orf56, APOL1, MCM10, BRD8, FAM111A, SATB1, MRPL57, BUB1B

Column: 12885_2023_11010_MOESM4_ESM.pdf-9-ENSG00000163507; 12885_2023_11010_MOESM4_ESM.pdf-9-CIP2A
Caption: (OE) ANGPTL4 cells with the knockdown (KD) ANGPTL4 cells (Supplementary Fig. S1C, Supplementary Table **S2**)  Additional file 4: Table S2.txt
Genes (39): ATOX1, COL6A3, MAP1B, FH, ECHDC2, ASPH, PAX8, BFSP1, PARP9, NECTIN3, SLC3A2, NAV3, NT5C2, RNPEP, EPS15, KDM7A, CLU, CHD9, SPAG5, HSPG2, HOXB4, KIF23, ATF3, TMEM14A, NEK2, SLCO4A1, FOXP1, CADM2, HSPA1B, ARL2, SHFL, AKR1B1, HERC6, FAM220A, LIFR, FDFT1, NAV2, AKAP13, MCM2

Column: 12885_2023_11010_MOESM4_ESM.pdf-10-ENSG00000137812; 12885_2023_11010_MOESM4_ESM.pdf-10-KNL1
Caption: (OE) ANGPTL4 cells with the knockdown (KD) ANGPTL4 cells (Supplementary Fig. S1C, Supplementary Table **S2**)  Additional file 4: Table S2.txt
Genes (42): KLF3, PBK, UHRF2, XRCC2, LPAR3, LRP10, KMT5B, NMT2, ZNF276, PRKACB, MT1G, DDIT4, TMX2, NBEAL1, PLXNA1, MPZL1, JDP2, GGH, CAMTA2, PLSCR1, TSG101, C19orf33, ODC1, OGDH, KCNK5, S100A6, TNFAIP3, ENTPD6, GRB10, GABARAPL1, AP3B1, UQCRFS1, POP1, OSBPL3, EML2, IRF1, CNN2, CAV2, KMT5A, RNF182, CITED4, SEPTIN8

Column: 12885_2023_11010_MOESM4_ESM.pdf-11-ENSG00000111665; 12885_2023_11010_MOESM4_ESM.pdf-11-CDCA3
Caption: (OE) ANGPTL4 cells with the knockdown (KD) ANGPTL4 cells (Supplementary Fig. S1C, Supplementary Table **S2**)  Additional file 4: Table S2.txt
Genes (41): ELF3, CYTH3, EOMES, SSPN, CENPK, CCND2, CEP152, TGFBR3, SOCS6, PNPLA2, MAGEF1, TSPAN9, TWF2, STAP2, SERPINB8, NENF, TBC1D2, TIMM21, HLA-B, MICALL1, COX19, RPS6KA2, CYP1B1, NCAPH, EHD2, HOXB2, SLC29A1, SNRPG, ZFHX3, CMTM7, HYOU1, IFT57, LRRC8D, MYO18A, KRABD5, STAMBPL1, ROBO1, UTRN, PCNA, HDAC3, NET1

Column: 12885_2023_11010_MOESM4_ESM.pdf-12-ENSG00000181744; 12885_2023_11010_MOESM4_ESM.pdf-12-DIPK2A
Caption: (OE) ANGPTL4 cells with the knockdown (KD) ANGPTL4 cells (Supplementary Fig. S1C, Supplementary Table **S2**)  Additional file 4: Table S2.txt
Genes (36): RIN2, STK40, NCAPG2, ARL14EP, ULBP1, HOXB6, TM7SF2, USP25, TSPYL2, GATC, AMBRA1, CRLF1, SLC45A1, PCED1A, ATP8B1, ETV6, FAM43A, PTPRH, CENPL, GNAQ, RWDD2B, KLF4, DCBLD2, GABBR2, MAP3K21, FOXN2, PRXL2A, HOXB3, ARHGAP21, BCAR1, RAB11FIP2, MED4, MYO1E, IL1RAPL1, PODXL, KAZN

Column: 12885_2023_11010_MOESM4_ESM.pdf-13-ENSG00000215039; 12885_2023_11010_MOESM4_ESM.pdf-13-CD27-AS1
Caption: (OE) ANGPTL4 cells with the knockdown (KD) ANGPTL4 cells (Supplementary Fig. S1C, Supplementary Table **S2**)  Additional file 4: Table S2.txt
Genes (40): S100A13, MED19, ICA1, YTHDC2, HIBCH, DDX23, ABCA5, NCAPD3, RHOF, MMP1, CACNG4, RBX1, PSMB3, TFE3, FAM111B, TSPAN4, ERP29, PRPS1, CORO1B, TRAK1, SLF1, DPYD, BCL7A, SNAP47, VPS13C, PARP12, CACNG8, NSL1, RHBDD1, FEN1, NFIA, ARPC1A, FRMD6, COXFA4L3, SNX19, ATM, ALAS1, EMC10, PDHX, BMPR2

Column: 12885_2023_11010_MOESM4_ESM.pdf-14-ENSG00000228594; 12885_2023_11010_MOESM4_ESM.pdf-14-FNDC10
Caption: (OE) ANGPTL4 cells with the knockdown (KD) ANGPTL4 cells (Supplementary Fig. S1C, Supplementary Table **S2**)  Additional file 4: Table S2.txt
Genes (39): MPP2, WWC1, CRYBG3, ITPRIP, CFAP36, CAVIN3, FAM114A1, DARS2, EPB41L1, ZNF621, CTXN1, ZWINT, SRSF1, LAGE3, CENPQ, LGALS3BP, PKMYT1, ARHGEF2, IFI44, CHID1, MPC2, MTRFR, ADAT1, IFT88, ATG9A, CKS1B, SSH1, AP5Z1, SLC1A4, PSMB9, SLC31A1, RFC4, FZD4, EBP, KLHL21, SVIL, TMEM121, PPIH, MLKL

Column: 12885_2023_11010_MOESM4_ESM.pdf-15-ENSG00000157514; 12885_2023_11010_MOESM4_ESM.pdf-15-TSC22D3
Caption: (OE) ANGPTL4 cells with the knockdown (KD) ANGPTL4 cells (Supplementary Fig. S1C, Supplementary Table **S2**)  Additional file 4: Table S2.txt
Genes (38): HINT1, TRIM59, SLCO1B3, CRISPLD2, DEPDC1B, CDK17, LRP8, CHDH, FANCI, ASF1B, MANF, KANK2, URB2, DSN1, ANK2, HMGN2, LTBR, GLCCI1, KCNK6, GBX2, ADM, TMEM238, UCK2, TOLLIP, ABCC4, COX6C, CDC25C, KLF13, GALNT2, ZNF195, ESD, CMBL, TMEM268, ARSD, GBP3, NFIB, CHIC1, KCNN4

Column: 12885_2023_11010_MOESM4_ESM.pdf-16-ENSG00000136048; 12885_2023_11010_MOESM4_ESM.pdf-16-DRAM1
Caption: (OE) ANGPTL4 cells with the knockdown (KD) ANGPTL4 cells (Supplementary Fig. S1C, Supplementary Table **S2**)  Additional file 4: Table S2.txt
Genes (39): ITPR2, TGFBI, SERTAD2, RFNG, COX7B, PGAP2, SKA3, MOCS2, BID, KAT5, GATA2, APOC1, SLC17A5, S100A2, ATAD5, MRPL22, PACS1, PDE5A, KBTBD6, CEBPG, TNFRSF25, MIF, STN1, NOTCH2, DEPDC1, MED29, POLR3G, PRND, ABCC2, SLC30A1, LYRM1, BMAL2, FYRD1, CCDC90B, TMEM70, POLQ, ABCA3, NUDT4, CMTR2

Column: 12885_2023_11010_MOESM4_ESM.pdf-17-ENSG00000123609; 12885_2023_11010_MOESM4_ESM.pdf-17-NMI
Caption: (OE) ANGPTL4 cells with the knockdown (KD) ANGPTL4 cells (Supplementary Fig. S1C, Supplementary Table **S2**)  Additional file 4: Table S2.txt
Genes (40): NUPR1, NABP1, MACIR, GALNT6, ZNF528, ILK, CDCA4, CD109, TLCD5, SKP2, OIP5, CDKN1C, COX17, EXO1, PLEKHG3, HAT1, MORC4, IER5L, ITGA2, HRK, CDC23, SLC12A6, RACGAP1, PMF1, RECQL4, AKIP1, HPRT1, LTO1, SH3BP1, SYT1, CMTM3, BEND7, GRAMD2B, ANKZF1, DEPP1, HACD1, SLC67A1, R3HDM4, CDC45, ANKRD13A

Column: 12885_2023_11010_MOESM4_ESM.pdf-18-ENSG00000165983; 12885_2023_11010_MOESM4_ESM.pdf-18-PTER
Caption: (OE) ANGPTL4 cells with the knockdown (KD) ANGPTL4 cells (Supplementary Fig. S1C, Supplementary Table **S2**)  Additional file 4: Table S2.txt
Genes (39): CCZ1B, AGFG2, PTK6, RING1, TMEM158, TAF5L, HPS1, SNCG, PINK1, TMEM223, HSD3B7, STIM1, ME1, ADD2, TMBIM1, LMO7, CACHD1, COQ8A, SACK1D, FASTKD5, IGFBP4, PSMB8, IER3IP1, TES, JRKL, TOR4A, CERS5, NUP210, BRI3BP, MED24, GINS1, ERCC6L, PET100, FAM76B, ZNF829, CEP20, CPNE7, WDR54, PLPP1

Column: 12885_2023_11010_MOESM4_ESM.pdf-19-ENSG00000148400; 12885_2023_11010_MOESM4_ESM.pdf-19-NOTCH1
Caption: (OE) ANGPTL4 cells with the knockdown (KD) ANGPTL4 cells (Supplementary Fig. S1C, Supplementary Table **S2**)  Additional file 4: Table S2.txt
Genes (40): UHRF1, FAM20B, DERL1, DPAGT1, EYA3, PRKAG1, PLCG2, TEDC1, BLM, KIFC1, IPO11, GJB3, SLC15A4, SLC6A9, AMMECR1, NHSL1, MXD1, PIMREG, BRD3OS, MAD2L1, UBR7, CD82, SECTM1, TSPAN31, COG5, RREB1, SLC7A6OS, ADAM22, EVA1B, MAGED1, ESPL1, PSD4, PNRC1, DHRS3, IQGAP3, PKP2, ID2, PDE4A, VPS51, ARPIN

Column: 12885_2023_11010_MOESM4_ESM.pdf-20-ENSG00000117228; 12885_2023_11010_MOESM4_ESM.pdf-20-GBP1
Caption: (OE) ANGPTL4 cells with the knockdown (KD) ANGPTL4 cells (Supplementary Fig. S1C, Supplementary Table **S2**)  Additional file 4: Table S2.txt
Genes (41): DDX51, BTN3A1, HSPA4L, COMMD10, PRELID3A, TRUB2, MICB, PNPLA8, PITPNM2, SLC9A6, SH2D5, PRKAB1, STRA6, NTSR1, MARCKSL1, PDSS1, SPPL3, TTC39B, MORN2, SLC8B1, PXDC1, RHEB, DBP, RTN1, USP51, TYSND1, TRIB1, TOR3A, IFNAR2, POLD4, FOXO3, LACTB2, MXD3, TMEM256, KIFC2, TGFB1, ANKRD13D, RALGPS2, ZBED4, FLYWCH1, H2BC5

Column: 12885_2023_11010_MOESM4_ESM.pdf-21-ENSG00000170903; 12885_2023_11010_MOESM4_ESM.pdf-21-MSANTD4
Caption: (OE) ANGPTL4 cells with the knockdown (KD) ANGPTL4 cells (Supplementary Fig. S1C, Supplementary Table **S2**)  Additional file 4: Table S2.txt
Genes (37): NMB, TFCP2, PSMD9, COL1A2, NUFIP1, ZNF773, MFSD6, WLS, MRPS14, TXNDC15, PBXIP1, FHIP2A, EFNA4, NUDT15, SOX8, NME3, FAM107B, TSLIG3C, ZNF274, ALKBH2, SRP19, SAMD4A, ZMIZ1, MRC2, IFT46, PAQR7, GATA3, ZNF83, CENPW, PSRC1, TRIM5, CXADR, MND1, NUAK1, MYCBP, MRPL36, TTC28

Column: 12885_2023_11010_MOESM4_ESM.pdf-22-ENSG00000145703; 12885_2023_11010_MOESM4_ESM.pdf-22-IQGAP2
Caption: (OE) ANGPTL4 cells with the knockdown (KD) ANGPTL4 cells (Supplementary Fig. S1C, Supplementary Table **S2**)  Additional file 4: Table S2.txt
Genes (40): FNIP2, SHQ1, HRH1, HECTD4, DNAJB2, PRPF40B, SLC25A10, CPOX, DUSP12, ZNF264, CLCC1, BLVRA, ETV4, DNAJC4, ELOVL1, CCDC15, TRIT1, SAMD8, SRGAP2, SMYD2, ATP8B2, APLP1, IL1R1, NT5DC2, IFI27, SH3RF2, NEK10, ZFAND2B, IFT122, LRR1, EBAG9, TPCN2, GLUL, KLF9, CPEB4, SALL2, RBPMS2, RGS20, NEURL1B, NFATC1

Column: 12885_2023_11010_MOESM4_ESM.pdf-23-ENSG00000102125; 12885_2023_11010_MOESM4_ESM.pdf-23-TAFAZZIN
Caption: (OE) ANGPTL4 cells with the knockdown (KD) ANGPTL4 cells (Supplementary Fig. S1C, Supplementary Table **S2**)  Additional file 4: Table S2.txt
Genes (39): QPCT, TAF5, NOL4L, MIIP, PRMT6, LIG1, LRRK1, PTK7, ATG2A, ITFG1, STOM, SNX18, CCND3, TSSC4, POGLUT3, HOXC6, TEDC2, LIN9, ZNF605, PRDM11, POLL, ZFP69B, SLC22A5, STX5, MARVELD1, TRABD2A, NRBF2, EXT1, TKFC, PARP8, SEC61B, KREMEN2, COL6A2, LGR4, GRK3, LRRC8C, TMX4, DCLRE1B, SGO1
